Gene lists read by software from the paper's tables and supplementary files (Rummagene). Names were converted to human gene symbols, whatever the organism studied; row order is not kept.

Genes (6): CASP14, CLDN1, CLDN4, FLG, IL1B, IL33
Column: IID3-9-734-s005.docx-0-Gene_name
Caption: according to the manufacturer's instructions. Target gene expression was detected with primers (see Table **S1**)  Supplementary information  Click here for additional data file

Genes (561): ABCA1, ABCA5, ABCC1, ACAP2, ACR, ACTR3B, ADAM8, ADARB1, ADCY7, ADHFE1, ADORA2B, ADRB1, AFF4, AFG2A, AGFG2, AGTPBP1, AKAP6, AKR1C2, ALDH2, ALOX5AP, AMELX, AMELY, ANKEF1, ANTXR1, APOBEC3H, AREG, ARHGAP25, ARHGAP26, ARHGAP27, ARHGAP28, ARHGEF2, ARID3B, ARL5B, ART1, ARTN, ASB14, ATE1, B3GALNT2, BASP1, BBC3, BDKRB1, BET1, BEX2, BMP8B, BTG4, BTLA, C17orf67, C18orf54, C1orf21, C6orf52, C7orf57, C9orf72, CABCOCO1, CABYR, CACNB1, CACNG1, CACNG2, CACYBP, CADM1, CAMKV, CAMSAP2, CAMTA2, CCDC102B, CCDC148, CCDC88A, CCL23, CCL27, CCNA1, CCR1, CD19, CDC20B, CDC42BPA, CDK2AP2, CDKL1, CEP120, CEP55, CEP68, CEP95, CERK, CFAP251, CFAP68, CFAP97D1, CHD2, CHD8, CHRM1, CIAO2A, CLCC1, CLDND2, CLEC9A, CLRN1, CMSS1, CNN3, CNP, CNTRL, COL24A1, CPEB2, CPN1, CRKL, CSNK1G1, CST11, CUZD1, CXCL11, CXCL14, CYP27B1, CYP4F11, CYTL1, DCAF17, DCANP1, DDAH1, DDHD1, DDIT4L, DEFB119, DENND6A, DGKD, DLEC1, DNAH10, DNAJB9, DNAJC24, DOK7, DPYSL4, DQX1, DUSP5, DUSP6, DYNC2H1, DYRK3, DZANK1, DZIP3, EBLN1, EDARADD, EEA1, EEF1A2, EGFR, EID2B, ELOVL4, EMILIN2, ERCC6, EREG, ERO1B, ETS1, EVC, EXTL1, FADS3, FAF1, FAM149B1, FAM169A, FAM170B, FAM194C, FAM24B, FAM47A, FAR1, FAR2, FAT3, FER1L6, FEZ1, FGD6, FICD, FKBP11, FLYWCH1, FMNL2, FNIP2, FSD1, FSIP1, FTCD, GABRA6, GCFC2, GCNT4, GDF15, GIMAP6, GK, GK3, GKAP1, GNG11, GPAM, GPR160, GPR176, GPX1, GPX2, GRB10, GRIN3A, GRK6, GRM6, GSTM4, GTF2H5, GUF1, H1-0, HBEGF, HCLS1, HDHD2, HEATR9, HECTD2, HELB, HK2, HLF, HMGA2, HOXD3, HPSE, HSCB, HSD17B11, HSPA13, HSPA5, IBTK, ICA1L, IER3, IKBIP, IL17A, IL17RD, IL1A, IL1B, INHBE, INPP5F, INSYN2A, INTS3, IREB2, IRGC, IRGQ, ITCH, JAG1, JAK3, KCNAB1, KCTD12, KHDC1, KIF15, KIF5B, KITLG, KIZ, KRABD2, LAMA3, LAMP3, LARGE2, LARP1B, LBR, LEFTY1, LHX5, LHX6, LILRA2, LIN7C, LMOD2, LOC728392, LOXL3, LRRC37B, LRRC49, LRRC59, LRRTM3, LYG2, LYLDT1, LYPD8, LYSMD3, MAGEB3, MAGI1, MAGI2, MALT1, MAN1C1, MANF, MAP1B, MARF1, MASP2, MATN1, MCF2L2, MCTP2, MED1, MEIOC, MET, MIA2, MICAL2, MINK1, MIXL1, MMP1, MMP3, MMP8, MPC1, MPHOSPH9, MROH2B, MSANTD3, MTR, MTX3, MX2, MYEF2, MYH6, MYO10, MZT1, N4BP2, NAALADL1, NADK2, NAIF1, NAPSA, NAV2, NCAM1, NCKIPSD, NDNF, NEURL1, NEURL4, NIBAN1, NKAIN3, NKX3-1, NLRP13, NLRP9, NME9, NOL7, NPTXR, NPVF, NR1H4, NRAS, NRG1, NRN1, NRP1, NSD2, NSUN7, NT5E, NUCB2, NUDT11, NUP58, NUPR2, NXPH2, OC90, ODC1, ODF2, OLFM1, OLIG1, OPCML, OR10G4, OR10X1, OR13H1, OR14A16, OR1M1, OR2B3, OR2M5, OR5D18, OR5T1, OR5W2, OR6S1, OR6Y1, OR9K2, OSTC, OSTCP2, OTUD4, P2RX5, PAG1, PAIP2, PALM2AKAP2, PAMR1, PCDHA10, PCDHAC2, PCM1, PCNX1, PDK1, PGCKA1, PGLYRP2, PGM3, PHLDA1, PHRF1, PIBF1, PLA2R1, PLD6, PLEKHH1, PLPPR4, PLTP, PPIP5K1, PPM1K, PPP1R12B, PPP1R15A, PPP4R4, PRDM11, PRDM15, PRKAB2, PRKCE, PRPF38B, PRSS21, PRSS55, PSIP1, PTBP2, PTGS2, PTH, PTP4A1, PTPRG, PTX3, PYGO1, PYY, RAB3IL1, RAB6A, RAPGEF3, RARA, RASGRF1, RBM15, RBM26, RFK, RFX8, RGS16, RGS9BP, RHEBL1, RNF150, RNF32, RNFT2, ROCK2, RORB, RP1L1, RPL27A, RPL39L, RPLP0, RPRD1A, RRM2B, RRP1B, RSPH6A, RWDD2A, S100A8, SACS, SAMD11, SATL1, SBK1, SBNO2, SCG5, SCLT1, SCML1, SDK2, SDSL, SEC14L5, SEC24D, SELENOH, SELENOK, SEMG2, SERP1, SETDB2, SGTB, SH2B3, SH2D2A, SH2D5, SHC1, SHC4, SHMT2, SIGLEC10, SKA1, SKIL, SLC10A5, SLC16A14, SLC19A2, SLC22A4, SLC24A3, SLC27A6, SLC30A10, SLC30A8, SLC33A1, SLC34A2, SLC5A5, SLC5A8, SLC6A7, SLC7A11, SLC9B1, SLF2, SLFN5, SLITRK3, SMC6, SMOC2, SMU1, SNAPC1, SOX11, SOX12, SP4, SPATA6L, SPATS2, SPEM1, SPMIP5, SPX, SRARP, SRGAP1, SRPRA, ST6GALNAC1, STARD9, STKLD1, STOML3, STYK1, SYNGR4, SYT6, TAAR6, TAAR8, TAF1D, TCEA1, TDO2, TEP1, TESPA1, TGFA, THUMPD3, TIA1, TICAM2, TICRR, TIGD2, TIMCC, TIMM17A, TM6SF1, TNFRSF10A, TNFRSF10D, TNFSF4, TNN, TNS3, TNS4, TOGARAM1, TOP3A, TP63, TPD52L3, TREM2, TRIAP1, TRIB1, TRIM49, TRIM7, TRMT44, TROAP, TRPC1, TSC1, TSHZ3, TSLP, TSSK4, TTBK2, TTC6, TTLL10, TTR, TXNDC11, TXNRD1, TYROBP, UAP1, ULBP1, UNC80, UNC93A, UPP1, USP32, VAMP4, VGF, VLDLR, WDR41, WRN, XBP1, XKRX, XPOT, ZAR1, ZBED11, ZBTB21, ZBTB8A, ZC3H6, ZDHHC17, ZEB2, ZFHX3, ZFP57, ZFPM1, ZNF114, ZNF141, ZNF17, ZNF404, ZNF449, ZNF460, ZNF518A, ZNF568, ZNF569, ZNF614, ZNF655, ZNF667, ZNF669, ZNF697, ZNF717, ZNF777, ZNF829, ZNF841, ZRANB3, ZSCAN29, ZSCAN5B
Column: IID3-9-734-s006.xlsx-STable_2-Supplemental_Table_2_Summary_of_genes_that_are_downregulated_more_than_2-fold_in_NHEKs_transfected_with_ΔNp63_siRNA
Caption: control siRNA‐transfected NHEKs were subjected to cDNA microarray expression analysis. As shown in Tables **S2**  Supplementary information  Click here for additional data file

Genes (533): A2ML1, ABCA12, ABCC6, ABLIM3, ACAT2, ACBD3, ACP3, ACSL1, ACTG1, ACTG2, ADAMTS1, ADAT3, ADGRD1, ADGRV1, AGR2, AIM2, AK9, AKR1E2, ALDH1A1, ALDH1A3, ALDH3A1, ALDH3B2, ALDH4A1, AMOT, AMY2B, ANKDD1A, ANKMY1, ANKRD2, ANKRD22, ANKRD35, ANO1, ANO9, ANOS1, ANPEP, ANXA2, ANXA4, ANXA8, ANXA9, AP1S3, APCDD1, AQP3, ARHGDIB, ARHGEF37, ARLN, ASB9, ASXL3, ATL1, ATP12A, AZGP1, BAG1, BAIAP3, BBOX1, BCHE, BEST2, BEX1, BFSP1, BLNK, BSPRY, BST1, C11orf52, C1QTNF3, C1QTNF6, C1orf74, C2CD4D, C3, C5AR1, CALML3, CALML5, CAMK2B, CAMK2N1, CASP14, CAT, CCDC80, CCDC88C, CCDC9B, CCND1, CCNE1, CD24, CD6, CD9, CDA, CDH16, CDHR2, CDKN1C, CDKN2B, CEACAM3, CEBPA, CEL, CFAP45, CGN, CHML, CHN1, CHRFAM7A, CIDEA, CIMAP3, CIPC, CISH, CKB, CLCA4, CLDN1, CLDN4, CLIC3, CLN3, CMBL, CMKLR2, CMTM8, CNGA1, COBL, COL1A2, CPA4, CPED1, CRABP2, CRACDL, CREG2, CRHBP, CRIP1, CRYAB, CST6, CSTA, CSTB, CTSD, CTSS, CTSV, CWH43, CXCL8, CXorf49B, CYP1B1, CYP4B1, CYP4Z1, CYSLTR1, DAG1, DAPL1, DBX2, DCN, DCST2, DEFB1, DEGS1, DEGS2, DEPTOR, DGAT2, DHCR24, DHCR7, DKK1, DLX5, DMKN, DMRTA1, DNAJB12, DNASE1L3, DNER, DPP4, DPYD, DPYSL3, DSC1, DSG1, E2F2, EBP, EHMT2, EID3, ELAPOR1, ELF3, ELK3, EMP2, EPB41L1, EPHX3, EPHX4, ERBB3, FAM180A, FAM221A, FAM227A, FAM50B, FANK1, FASN, FBLN5, FBXL16, FBXO32, FBXO40, FBXW2, FDFT1, FDPS, FGF1, FMN1, FMO4, FN1, FPR1, FRK, FTH1, FUT2, GABRD, GABRR1, GADD45G, GALM, GALNT16, GAS6, GATA3, GDPD3, GGT6, GJB2, GLIS1, GMPR, GPAT3, GPNMB, GPR39, GPRC5A, GRAMD1C, GRHL1, GSN, GUCY1A1, GUCY1B1, GXYLT2, H1-1, HKDC1, HOPX, HPGD, HS3ST2, HSD11B1, HSD11B2, HSD17B2, HSD3B2, HSD3B7, HSP90AA1, HSPA1B, HUS1B, ICOSLG, ID2, ID3, IDH1, IER5L, IFITM10, IGFBP3, IGFL1, IGFL2, IGFL3, IKZF2, IL1R2, IL1RN, IL25, IL36RN, IRX3, ITGB2, ITGB8, ITGBL1, KCNAB2, KCNN4, KCNS1, KIF26B, KLK10, KLK11, KLK13, KLK4, KLK5, KLK6, KLK7, KLK8, KLK9, KPNA7, KRT10, KRT13, KRT14, KRT15, KRT16, KRT19, KRT23, KRT5, KRT6A, KRT6B, KRT6C, KRT80, KRTAP4-11, KYNU, LASP1, LAYN, LEMD1, LFNG, LGALS3, LGALS7B, LIPG, LIPH, LLGL2, LMCD1, LMO7, LRAT, LRRC3B, LRRC4, LUM, LY6D, LYNX1, LYPD3, LYPD6B, MAB21L3, MAFB, MAP2, MAPK3, MARCKSL1, MAT2A, MATN2, MCM2, MCM3, MCM6, MCOLN1, MEIOSIN, MELTF, METRNL, MGARP, MGP, MINDY1, MMP2, MT2A, MTMR3, MUC1, MUC15, MUC20, MVD, MVK, MYL2, MYLK, MYO6, NCCRP1, NDUFAB1, NDUFB3, NFE2L3, NID1, NINJ2, NMU, NR2F2, OLFML2A, OLFML3, OPN4, OR2A25, OR3A2, OR52N5, OR5AN1, OR5D14, OR6P1, OR7C2, OVCH1, P3H2, PACRG, PAQR7, PARD6B, PBX1, PCYT2, PDE1C, PDE4DIP, PDLIM4, PDZK1IP1, PEAR1, PERP, PHACTR3, PID1, PIK3C2B, PIK3R6, PIM3, PKIB, PLA2G4E, PLA2G7, PLAAT2, PLAAT3, PLAAT4, PLBD1, PLEKHA6, PLEKHA7, PLOD2, PLPP2, PLPP4, PLSCR4, PNLIPRP3, PNPLA1, PNPLA3, POF1B, POLE2, PPIA, PPP1R3G, PPP2R3A, PRDX5, PRICKLE1, PRL, PROK2, PROS1, PSG2, PSG3, PSG5, PSG8, PTGDS, PTPN3, PTPRN, PXDN, PYGB, RAB27B, RAET1E, RAMP1, RAPGEF2, RARRES1, RASGEF1C, RASSF10, RDH12, RDH8, REN, REP15, RETREG1, RGCC, RGMA, RHOV, RNF11, RPL7A, RRAD, RRAGD, RTKN2, RXRA, S100A11, S100A2, S100A4, S100A6, S1PR3, SAMD9, SBSN, SCARA3, SCD, SCEL, SCNN1A, SCUBE2, SDR9C7, SELENBP1, SELENON, SEMA3D, SEMA4D, SERPINA1, SERPINA3, SERPINB13, SERPINB3, SERPINB4, SERPINB5, SGK1, SHISA9, SHROOM3, SLC12A8, SLC16A4, SLC17A5, SLC27A1, SLC27A2, SLC28A3, SLC29A1, SLC29A3, SLC2A12, SLC35F3, SLC39A2, SLC39A8, SLC61A1, SLCO3A1, SLIT2, SLITRK6, SMPDL3A, SMYD1, SNCG, SNN, SNPH, SORBS2, SOX13, SOX9, SPAG16, SPEG, SPOCK1, SPON2, SPRR3, SPTLC3, SPTSSA, SRGN, SRPX, ST14, ST3GAL6, STEAP3, STK31, STRA6, STX19, SULT2B1, SUMF1, SYCE2, SYNC, SYT14, SYT17, SYTL2, TACSTD2, TBC1D16, TCN1, TECR, TENT5B, TESK2, TFAP2C, TFCP2L1, TFRC, TIFA, TIMP2, TIPE2, TKT, TLR2, TLR5, TM4SF1, TMEM139, TMEM217, TMEM45A, TMEM51, TMPRSS11E, TMSB4X, TMT1A, TNFSF10, TNNT2, TP53I3, TPM2, TPSB2, TPST1, TRIM16, TRIM2, TST, TTC28, TUBA1A, TUBA1B, UGT1A1, UPK2, VARS2, VSIG8, VWA1, VWDE, WFDC2, WNT10A, WNT5B, ZBTB26, ZFP42, ZHX2, ZNF365, ZNF488, ZNF589, ZNF750, ZP2, ZSCAN16
Column: IID3-9-734-s006.xlsx-STable_3-Supplemental_Table_3_Summary_of_genes_that_are_upregulated_more_than_2-fold_in_NHEKs_transfected_with_ΔNp63_siRNA
Caption: control siRNA‐transfected NHEKs were subjected to cDNA microarray expression analysis. As shown in Tables **S2**  Supplementary information  Click here for additional data file

Paper: PMC8342210
